Paper: PMC4760284
Gene lists read by software from the paper's tables and supplementary files (Rummagene). Names were converted to human gene symbols, whatever the organism studied; row order is not kept.

Column: koni-05-01-1062209.nxml--T-cell_donor
Caption: encoded by DPB1*05:01, DRB1*07:01, DRB1*08:03, DRB1*09:01, DRB1*13:02, or DRB1*15:02 alleles (See “Materials and Methods,” **Table 1**)  Identification of glypican-3 (GPC3)-derived and promiscuous HLA class II-restricted CD4+ T-cell epitopes encompassing cytotoxic T lymphocyte (CTL) epitopesHD3HD10HD5HD4HD11dTgm
Genes (5): HDAC10 HDAC11 HDAC3 HDAC4 HDAC5
